Paper: PMC8113784
Gene lists read by software from the paper's tables and supplementary files (Rummagene). Names were converted to human gene symbols, whatever the organism studied; row order is not kept.

Column: mmc1.docx-0-Target_gene
Caption: Multimedia component 1
Genes (7): MYL3, POU5F1, SLC8A1, TNNT2, CDH5, PECAM1, GAPDH
